Paper: PMC12605225 (part 5 of 6)
Gene lists read by software from the paper's tables and supplementary files (Rummagene). Names were converted to human gene symbols, whatever the organism studied; row order is not kept.

Column: mmc2.xlsx-Sheet5-Unnamed_5
Genes (1289): KIF4B, ASZ1, TUSC2, SKP2, CALM2, PRCC, RFPL1, ATRX, ZSCAN21, KIF20A, NEDD9, FUT9, CEP120, TUBB, TUBA8, FIGN, ENSA, CAMK1, NSUN2, HAUS8, FANCM, PTTG1, FOXM1, IQGAP3, ACTR3, TOP3A, IK, FGF8, CHFR, MAD2L2, TACC3, ANAPC11, RBBP8, NDE1, EML3, HJURP, CCNJ, CENATAC, MIS18BP1, RNF112, PPP1CC, CEP72, THAP5, TIPIN, CENPA, CDC16, TOPAZ1, C9orf78, PPP1R1C, UBE2C, KIF18A, APC, E2F3, HOXB4, DDB1, CDK4, TAOK2, RAD1, PHB2, DCDC1, PIN1, PLK5, ANXA11, CALM1, TRIP13, SPICE1, TAOK1, CCNE1, SIAH2, APPL2, POU3F2, BAG6, NCAPH2, RIOK2, BRCA1, SEPTIN2, TPX2, RHOU, NUMBL, KIFC2, CDC20, ZNF324, CLTCL1, AMBRA1, CDC23, STAG1, CNTROB, LIF, TUBA3D, CENPC, BCL2L11, MTCL1, SPO11, AAAS, LIN54, TERF2, SGSM3, TXLNG, FBXW7, DLGAP5, SYF2, CHEK2, DCLRE1A, FOXJ2, UIMC1, TUBGCP3, KCTD11, ENTR1, TUBG2, NDEL1, TNKS, MDM2, FBXL15, CEP68, TUBA4A, CCND2, NPAT, CABLES1, CROCC, EIF4EBP1, MRPL41, OIP5, ANKLE2, AUNIP, BIRC6, CDK5R1, NEK11, FANCA, HORMAD2, TUBB4A, HMG20B, IFFO1, CCNI, MSH4, BANP, KIF11, HAUS6, CHMP3, TOP6BL, TUBAL3, CHORDC1, SETMAR, SASS6, NUP43, GOLGA2, STAT5B, ETV5, SON, FAM32A, TOPBP1, PSMC3IP, SHCBP1L, CENPF, TP63, ECRG4, FGF13, LATS1, CYP27B1, OOEP, CENPU, ANKRD31, ALKBH4, SAC3D1, FZD7, GADD45A, CEP164, ZNRD2, ANAPC4, MYH9, CDKN2D, HMCN1, NEK6, CHMP2B, SRC, LIN9, MAD2L1, CCAR1, KIF2A, CEP250, PHF13, CHMP2A, CCNDBP1, SIK1, MOV10L1, PRKCB, WASL, MBTPS1, CIB1, MAPRE2, RPL24, LCMT1, FAM9B, FYRD1, OFD1, HEPACAM2, PDS5A, BANF1, BLM, ZNF449, PKHD1, CEP126, MEI4, MCM4, TK1, HSF2BP, CDC26, MNS1, PRC1, SAPCD2, RTKN, HCFC1, SBDS, CLSPN, RIOK3, SLC26A8, SMARCB1, BRSK1, KIF13A, FBXW11, EXOC3, CDC27, CCNF, MAPRE3, KIF4A, RGCC, LZTS1, KLHL22, MCM2, PRKCA, ZFP42, RBM38, THAP1, STRADB, ID4, NUMA1, TEX14, GAK, CDK14, CENPN, CTNNB1, UBXN2B, EXOC6B, KIAA1614, MLH3, ESCO2, WTAP, TBCD, CHMP1A, NTMT1, EFHC1, SEPTIN4, AVPI1, TGFB2, TRIM36, CFL1, DDX3X, RTF2, CINP, TAOK3, NAA60, NBN, BRCC3, AURKA, CETN3, CDKN2B, KLHDC3, DIS3L2, IQGAP2, EZH2, DDIT3, SENP5, GAS2, HUS1B, IST1, TP73, CSAG1, PPP1CB, ARPP19, DEUP1, KIZ, TTC19, PSMD13, STAG3, DLG1, CUL7, ENKD1, SLX4, MPLKIP, PKN2, PTP4A1, NCOR1, POGZ, USP16, PLK3, MCIDAS, MDC1, PARD3, CEP44, NPR2, KIF2B, MCM6, RAD50, ORC1, EML1, BRIP1, MCMDC2, APP, CEP63, CACUL1, TAF1L, EME2, DUSP1, TUBA3C, DIAPH3, RPA1, CGREF1, WWTR1, PLK2, UXT, BRINP1, SMARCAD1, CENPL, EP300, PIWIL1, USP22, MEIOC, CDK11B, HTT, WAC, MIS18A, SEPTIN10, BCL2, CENPV, TEX11, AZI2, USP2, TP53, DDIAS, CKS1B, MYC, PLD6, SYCP1, TBCE, SNX33, USP37, WDR6, SPART, USP8, SPTBN1, PRR5, TUBD1, CKS2, BCCIP, EML4, CAMK2A, MCM7, ORC4, KIF2C, AURKB, SEPTIN1, ARL8B, NFIB, ZC3HC1, PRDM5, MRNIP, RTEL1, CDKN1C, CYLD, APPL1, CUL4A, ATF2, TEX15, MMS19, DCAF13, RBBP4, SKA1, CCNK, SMC1A, UHRF2, CRADD, HOXA13, HAUS1, NCAPG2, SPIRE1, SPOUT1, RAE1, NEK4, RTTN, YTHDC2, LIG4, HMGA2, ZNF541, BUB1, FANCI, PTPRC, SUN2, RAD9A, SLC25A31, KIF20B, CDK5RAP3, USP17L2, CDK3, KIF22, CCNB1IP1, EXOC1, SPAST, RNF212B, KRT18, HDAC8, PIBF1, CCNG2, SHOC1, ARF1, MAJIN, PIAS1, PTPA, FOXO4, TACC2, CCSAP, MYBL2, RAN, PARD6A, UBR2, BROX, RBM7, MKI67, USP26, KPNB1, SEPTIN6, CNTLN, TET2, BARD1, TSPYL2, CDC73, CTCFL, REC114, KLHL21, BOD1, FIGNL1, CUL5, EVI5, CHEK1, DDX4, GMNN, DNMT3L, BRSK2, TOP1, MCM8, PMF1, PIK3C3, UBA3, IQGAP1, CENPT, CETN1, ZMYND11, POU3F3, SPDYA, ROPN1B, ABCB1, SPECC1L, CENPM, WRN, SPC25, PPME1, ARL8A, EXD1, AHCTF1, CDCA3, TUBB6, TACC1, TRIM75, RACK1, CUL2, TRIAP1, PTEN, RPL10L, TERB2, CEP152, EIF2AK4, WBP2NL, RMDN1, RGS2, SMC2, ZFYVE19, STRA8, ING4, CCNH, TAFAZZIN, PRDM9, UPF1, EPB41, MARVELD1, ZFP36L2, UBE2A, BTBD18, XRCC2, RAB10, EDNRA, SDE2, MZT1, CIAO2A, ANAPC5, BECN1, MNAT1, RPA2, PLK1, MAP9, DONSON, RCBTB1, SEPTIN8, ANAPC13, MARF1, XPC, PCNP, CAPN3, LSM14A, GNAI1, LMLN, EPS8, NEUROG1, LPIN1, ZBTB49, MTBP, MCMBP, DBF4, KIF15, DAB2IP, TEX19, CLIP1, RAD9B, STIL, PPP2CB, PYHIN1, TENT4B, SKA3, FKBP6, CCND3, SPIN2B, NEK7, NCAPD3, BBS4, VPS4A, UNC119, CIAO2B, NCAPG, MAPK3, SGO1, TAF1, PIMREG, NSMCE2, FAM9C, ZCWPW1, PRAP1, SEPTIN7, NOP53, SSX2IP, VASH1, ZNF16, CHMP5, MAP10, JTB, ARF6, EXOC5, SUGT1, DYNLT3, CHTF8, ANAPC2, TUBA4B, URGCP, PPP1CA, TPR, CNTD1, ABRAXAS2, MAEA, CCNG1, PSMA8, TDRD1, IER3, WNT10B, IHO1, ZBTB17, RAD51D, TUBB2A, CCNP, EXO1, KIF3B, RMI1, CTCF, ZBED3, FEN1, UVRAG, CKAP2, INO80, TM4SF5, PPP6C, HGF, PARD3B, RPS6KB1, BABAM2, UBE2S, MAU2, RAD54B, RPS6KA3, TUBA1A, ZNF318, KATNB1, WDHD1, RNF212, SETDB2, PABIR1, STOX1, ERH, POLA1, SPDL1, RBL2, CASP8AP2, ANAPC15, CHAF1A, H2AX, SMC3, STK33, CDC25A, TRAPPC12, NES, HEPACAM, RINT1, CCPG1, CCNB2, PRPF40A, ING2, FAM110A, PRNP, E2F8, HAUS4, DCTN2, RCC2, MLF1, KNTC1, RCC1, PIM3, SUN1, CCNI2, ACVR1B, AKNA, PIWIL3, PPP2CA, ECT2, NUSAP1, MICAL3, TRIM21, PSMG2, CEP192, MCPH1, CCNA2, TUBGCP4, FOXJ3, PLCB1, SACK1D, ITGB3BP, WEE1, TUBB8B, RAB35, PBX1, UBB, ERCC4, GPR132, OVOL1, MEIKIN, GATA6, RPS6KA1, NSL1, PRKCD, NUP37, GADD45GIP1, MUC1, RACGAP1, FBXL7, RBL1, TTN, TUBB2B, PDCD2L, RAD21L1, ABL1, RAB11FIP3, WEE2, MAP1S, KNSTRN, APEX2, C1orf146, CGRRF1, SLC25A5, SGO2, GNAI2, MEIOSIN, SDCCAG8, TLK1, MRE11, MAP3K20, SUV39H1, PBRM1, CDK5, MYH10, ZBTB16, WRAP73, CDK11A, CCAR2, SNX9, GINS1, MSH5, KIAA0753, MSH6, SMC4, FMN2, CDC25C, CDT1, PTPN6, SYCE3, LATS2, POFUT3, FZR1, PARD6B, AKAP8L, DNA2, RAD51AP1, TUBE1, SKA2, SPC24, ARL2, WNT5A, CATSPERZ, NIPBL, EXOC6, TMPRSS11A, KIF14, KIF25, PPP2R1A, PRKCE, CECR2, HELLS, PKD2, FES, CSNK1D, RASA1, MOS, NUDC, NIN, OSGIN2, CHTF18, ARL3, MYB, TLE6, CEP135, CCDC69, TICRR, ROCK1, FGFR1, RALA, HSPA2, INTU, NCAPD2, KCTD19, GEM, KLHL42, CDC7, REC8, UBE2B, EXOC2, RPS3, CDK7, NUMB, TIAL1, CDC5L, TPPP, VCP, PINX1, UTP14C, RNF8, TERF1, SMC1B, BEX4, KIF18B, INSM1, ARHGEF2, TRNP1, STEAP3, PARD6G, SSNA1, RAD54L, MAPK1, PPP3CA, PKMYT1, DCTN1, TENT4A, EME1, CDC45, ANKFN1, TP53BP2, GMNC, MEI1, RABGAP1, USP3, TESMIN, KHDRBS1, RSPH1, TUBA3E, CDCA5, CPAP, KIFC1, CIAO1, SEPTIN3, RHNO1, TEAD3, MAPK13, ROCK2, NEK1, CDC123, CENPQ, SPIRE2, AGO4, EZR, PAX6, ESCO1, CDKN3, FANCD2, HNRNPU, BRD7, PPP2R2D, LIG1, RAD51, CDCA2, POLDIP2, CCNY, RAD17, PIWIL2, CDKN1A, CD2AP, CDK1, SPDYC, P3H4, DBF4B, DUSP13B, CCP110, LEF1, CCDC124, NAE1, TPRA1, GPSM1, PLEC, RBM46, DIXDC1, INCENP, ANKLE1, TTYH1, MAP3K8, TTC28, KLLN, CDK2AP1, RASSF4, RASSF1, CKAP5, YTHDF2, LZTS2, CDKN1B, SPIN1, PAK4, NDC1, PIK3CB, FIRRM, DMRT1, BUB3, CCNC, USP29, PSME3, TOP3B, SYCE1, FSD1, PDS5B, ANAPC7, MEIOB, NEK9, HAUS5, PPP1R12A, TUBG1, PML, FGF10, C2CD3, CUL3, CDKN2C, HASPIN, HDAC3, ZNF207, BIRC5, MITD1, AKAP8, NPPC, CEP85, NDP, STRADA, TRIOBP, TERB1, BRINP3, BRDT, SIRT2, TEX12, STMN1, USP44, CCNT1, KLHL18, CLTA, TDRKH, CUL1, INIP, MARK4, BTN2A2, RECQL5, CENPE, FAM9A, RPA4, SRPK1, ITGB1, CEP295, CHMP6, CYP26B1, NCAPH, PSRC1, PDCD6IP, FBXO5, TXNIP, NOLC1, BOD1L2, BRINP2, ZW10, CCNB1, TMOD3, TXNL4B, TUBB8, CHMP4B, SUV39H2, POLE, ARHGEF10, GML, HORMAD1, CEP55, RPL26, CHAF1B, CDC14B, WAPL, LLGL2, SPATA22, CIT, CHMP1B, SIAH1, GIGYF2, TAF2, FBXO31, TUBB1, ASPM, ATAD5, SPRY1, USP33, UBE2I, NOTCH1, SPRY2, CCNA1, RAB6C, REEP3, ANK3, MAP4, RFWD3, KDM8, TFDP2, BORA, PIM2, NPM1, BCAT1, PIDD1, SEPTIN11, CTDP1, RAB11A, RASSF2, CDK20, NUP62, CDK6, TUBA1B, CENPH, GAS1, BMI1, KLHL9, MAD1L1, CDC34, TADA3, CSNK2A2, E4F1, EDN1, NEK2, AATF, CHAMP1, MTCL2, EIF4E, NRDE2, PCLAF, MAPRE1, GSPT1, PPP5C, MSH2, VRK1, ANAPC16, YEATS4, SEPTIN9, WDR62, NUF2, PAFAH1B1, MAPK7, PELO, WNT3A, TRIM39, DYRK3, PCM1, PBK, CDC14A, CCNT2, GPER1, CDKN2A, ANLN, ESRRB, SEPTIN5, ZNF830, DSN1, TDRD9, ACTR2, SYCP2, MTA3, SEH1L, EID1, SOX5, CLTC, TRIM71, MED1, TUBB3, DYNC1H1, EXOC4, MBTPS2, CASP2, CCND1, SNX18, GTF2B, NEDD1, CENPK, RIF1, GNAI3, CDC6, UHRF1, SETD2, MCM3, PPM1D, ACTR8, MAEL, NOX5, DSCC1, RUVBL1, RAD51B, MASTL, AURKC, KAT5, KMT5A, WNT4, ATM, INSC, CENPI, GSPT2, BOLL, STK11, IKZF1, GINS3, KATNA1, STAMBP, INTS13, TUBA1C, ING1, ERCC2, USP9X, TPD52L1, RPL23, BLCAP, REEP4, STARD9, SYCE2, CDCA8, GTSE1, FAM107A, NUDT15, NR3C1, TUBGCP5, TTK, DAZL, ABRAXAS1, HFM1, KAT2B, CENPP, EHMT2, HINFP, NDC80, DCTN3, PDE4DIP, KMT2E, PRICKLE1, RNF2, KASH5, RRS1, CCDC57, CLASP2, CSNK2A1, TSG101, CNTRL, RALB, CHMP4C, EPB41L2, STK10, NABP2, TOP2B, PLK4, DNM2, ESPL1, BRCA2, ANKRD53, BEX2, NUPR2, RAD51C, CREBL2, NAA50, LLGL1, TREX1, CHD3, PTTG2, MISP, CCDC61, MELK, FGFR2, M1AP, INTS3, ZWILCH, CALM3, ZNF503, CABLES2, STAG2, ERCC6L, CHMP7, EXOC7, CLASP1, E2F7, TMEM250, KNL1, CDC25B, CENPW, MAPK12, CUL4B, TUBGCP6, SEPTIN12, ZWINT, CENPO, PHGDH, THOC2, ANAPC10, RPS27L, GNL3, LIMK2, NSFL1C, CENPS, CTDNEP1, TOP2A, PCNT, UBE2L3, PIWIL4, FBXO43, PCNA, SPATA17, PADI6, WASHC5, MCTS1, SPAG8, NEK3, RHOB, LIPA, NASP, SYCE1L, USH1C, HACE1, RB1CC1, RHOA, MUS81, KLHL13, CCDC42, AHR, MIS12, DTL, SEPTIN14, SIRT7, EXOC8, KLK10, CCNB3, BUB1B, BABAM1, HAUS2, CCNJL, GJA1, ZFYVE26, FLNA, MND1, CENPX, DMC1, EXT1, CHMP4A, ODF2, ANAPC1, CDK5RAP2, HUS1, SLC16A1, POC5, GPSM2, RHOC, DCT, WNT7A, MYBL1, MYOG, SLC39A5, EREG, TUBGCP2, PRKDC, KIF3A, BRME1, BIN3, KIF23, H1-8, TDRD12, MCM5, VPS4B, TUBB4B, DOCK7, CCNO, CETN2, CDK2, USP39, BAP1, TAF10, ZPR1, LIG3, SPAG5, BCAR1, NLRP5, SYCP3, CCDC102B, PHF8, MAP3K11, DYNLT1, SMPD3, RB1, RAD21, FOXN3, POC1B, SMC5, SPIN2A, TIMELESS, SYCP2L, NABP1, MAPK4, LMNA, CCNE2, NLE1, CUZD1, MAPK6, DDX11, LRRCC1, CSNK1A1, DMTF1, TLK2, DCTN6, KLHDC8B, MLH1, HAUS3, RGS14, NFIA, TXNL4A, HAUS7, CEP131, PIM1, DMRTC2, AJUBA, PRR19, DYNC1LI1

Column: mmc2.xlsx-Sheet8-Supplemental_table_8_TFs_TcoFs_protein_kinase_and_cancer_mutated_genes_used_in_section_2_6
Genes (1636): ZNF107, ZNF84, FEV, ZNF532, ZNF81, MBD2, ZNF600, ZNF653, YY2, INSM2, ZNF140, KLF16, THRB, ZIC4, ZNF691, ZNF267, ALX3, ZBTB49, LMX1B, GRHL1, TLX3, GTF2IRD1, ZNF701, PRDM2, KLF1, DUXB, ZNF563, GSX2, BARX1, POU4F2, ZKSCAN1, ZNF880, ZNF605, BNC1, FOXD4L1, YY1, NFIX, IRF9, FOXD4L4, ZNF648, CREB3L1, HMG20A, ZNF71, MEF2C, TBX19, ZNF317, GLIS1, ZFP30, ANKRD30A, ZKSCAN5, ZNF571, SNAI2, ZNF367, NKX3-2, HMX2, ETV3L, ZNF800, IRF5, MLX, ZNF512, PGR, ZNF670, FOXD4L6, CDC5L, ZNF892, SP4, PRDM11, AFF1, ZNF99, ATF3, MKX, ZHX1, ASCL5, ZNF8, ZNF470, HOXC12, ZNF75A, SCRT1, DMRTA2, BBX, IKZF1, AHRR, ZNF117, PLAGL2, DMRTA1, SALL1, FOXI3, ZNF786, MAFB, TCF7L1, NFIL3, WDHD1, OTP, ZNF227, GATA3, ZNF512B, ZNF784, ZNF354B, ARX, ZNF678, ETV4, ESR1, ZNF212, ZNF215, EPAS1, ZNF263, MBD3, KLF6, ARID3A, TBX5, ETV6, SOX12, NFRKB, ASCL3, NFIB, BATF, MNX1, L3MBTL4, POU3F1, ONECUT2, SOHLH1, ZNF311, ZNF641, ZNF587B, ZNF821, HMBOX1, JUN, TBR1, ETV2, TAL2, ZNF707, ZNF681, ZNF728, HSFX3, ZNF473, ZNF575, LITAFD, EMX2, ZNF540, PHOX2B, ARID1B, ZNF28, HMGXB4, ZNF618, HSFY2, TFCP2, TAX1BP1, HIF1A, ZNF425, ZBTB14, GSX1, KLF9, ISX, ESRRA, ZIK1, ZNF423, ZNF446, MYSM1, ZNF579, SOX15, ZNF766, ZNF695, ZBTB46, IRF2, TBX21, ZNF124, SCX, ATOH1, FOXP1, HSF4, ZNF440, IRX6, ZFP37, STAT2, HSF2, ZNF525, SOX11, POU5F1B, SREBF1, FOXD2, YBX2, GLIS2, LHX1, MSC, GBX1, GABPA, ZNF705B, PAX3, RERE, ZNF275, ZBTB11, BARHL2, ZSCAN12, BACH2, ETS2, ZMIZ1, ZNF33A, LHX3, DMRT3, TGIF2LY, TWIST2, CREB1, ZNF841, NCOR1, ZBTB8B, HOXD3, KLF13, SNAI3, OTX2, ZNF654, HOXC8, ZNF560, SPIB, ZFTA, MESP1, ZNF257, MITF, ZNF3, SMARCAL1, PPARA, ZNF557, ZNF543, ZNF391, RFX7, SP100, ZNF577, ZNF112, ZNF34, ZIM2, IRF1, ZGPAT, JUND, EBF1, ISL1, TBX10, ZNF414, MYOD1, GATAD1, ZNF773, RCOR3, NR5A1, CRX, ZNF354A, ZFP28, HOXC13, ZNF438, MIS18BP1, KLF18, ZNF716, SP110, ZNF813, ZBTB38, MYRFL, MYF5, ZNF366, E2F8, ZNF91, CSDE1, ZNF589, NR2F1, ZBTB40, SP140, ZSCAN31, ZNF581, TEAD3, ZNF546, SNAPC4, TP63, ZNF724, PURA, OLIG3, THYN1, SOHLH2, IRF3, ZNF585A, ZNF442, ZNF700, DBX2, ZNF316, PAX9, HES4, LCORL, BCLAF1, DPRX, PURG, ZNF331, NR2C1, FOXJ1, RFX2, ZNF827, POU6F2, REPIN1, STAT5A, TFDP2, ETV1, ZNF445, ZNF717, BHLHA15, ZNF630, SALL3, SMARCC2, HES5, ZNF770, ZNF565, MLXIPL, ZNF418, HSF5, POU6F1, ZNF764, ZNF613, ESX1, ZBTB39, NPAS1, ZSCAN32, ZNF281, WT1, ZSCAN5B, ZSCAN1, DLX5, ZNF444, TTF1, MEF2A, ZNF727, MIXL1, CTCF, ZNF202, RHOXF2, ZFP62, ZNF846, SETDB2, PBX3, ZNF189, ZNF718, ZNF852, ERG, ZNF433, TRPS1, HOXB1, TBX18, NEUROG1, ERF, ZNF69, ZNF668, ATOH7, ZNF488, MYBL1, CPEB1, ARID5B, HOXD11, EGR3, POU2F3, PINX1, ATF4, ASCL1, FLI1, PAX5, LHX9, POU3F3, ZNF528, FOXN2, MAEL, ZNF682, CREM, KLF3, ZNF671, THAP1, PROP1, GCM2, NME2, ZNF609, HOXB13, SMAD1, ZNF253, ONECUT3, PURB, EHF, NR2E1, E4F1, TERF2, HOXC6, PRRX2, ZNF559-ZNF177, AFF4, ZXDB, MGA, ZNF181, GLIS3, ZNF479, ZNF326, TSHZ1, EN2, CREB5, ZNF77, ZNF836, MECOM, CSRNP1, NSD2, HOXC9, ZNF831, TF, HSFY1, POU5F1, SOX5, NFKB2, GATA2, BAZ2B, FOXP4, NR1D1, ZNF490, NR0B2, TLX2, HES2, ZEB2, ZNF555, SOX3, ZNF335, ZNF595, NFE2, ZNF750, HNF4A, CSRNP3, HEYL, ZNF860, TCF12, KLF14, ZNF697, ZIC5, ARID2, ZFP69, NKX2-2, ZNF816, ATF6B, NFX1, NFATC2, ZNF45, SIX2, POU3F2, FOXJ3, NANOG, HMX1, CSDC2, ZBTB45, ZNF730, TPRX1, FOXB2, GON4L, BHLHA9, ZNF677, ZNF599, NFXL1, TCF3, TCF15, ZNF780A, ZNF454, ZFP64, FOXO1, ZNF280C, ZNF705A, ZKSCAN3, AFF2, ATF1, ZNF778, ZNF865, ZFP14, ZNF709, ID4, NR1H4, ZNF135, NPAS4, PAX1, SIX3, ZNF280A, NKX2-4, NKX2-8, SHOX2, ZNF891, ZNF318, AR, ZNF566, TBX3, LHX6, ZFP3, SPIC, ZNF621, ZBED4, CPHXL, ZNF492, THAP12, ZNF274, XPA, ZBTB22, ZBTB34, FOXD3, ISL2, FOXH1, ELF5, MEIS2, ZNF121, HBP1, HHEX, DACH1, ZNF282, ELK1, ZNF639, SOX7, GCM1, ALX4, NEUROD2, HIVEP1, IRF8, FOXF2, ZNF574, SAMD11, SOX13, TCF21, ZNF835, ZBTB16, ZNF530, TLX1, ZNF646, SUB1, ZNF264, CEBPG, ZNF624, ZNF814, CNBP, EOMES, ZNF705D, ZNF829, ADNP, HOXB8, BACH1, ZNF20, SP140L, DMRTC1, TWIST1, SOX10, SRY, FOXD4L3, CC2D1A, ZBTB5, TERB1, HOXA1, TP73, BHLHE41, SP8, HOXD1, ZNF513, MXD4, TEF, ZNF549, OVOL3, THAP7, LYAR, ZNF397, OVOL2, RXRA, ZNF429, DMBX1, ZNF524, ZNF772, HOXA9, RHOXF1, ZNF461, VAX2, MEOX2, ZFP90, PATZ1, POU1F1, ZBTB44, ZBTB20, IKZF2, DMRTB1, GLI4, GPBP1L1, BCL11B, ZNF208, ZNF775, ZNF805, MYEF2, TCF25, CREBZF, ZNF729, ZNF614, ZNF35, NR2C2, E2F4, LBX1, MYNN, FOXN3, HIVEP3, ZNF567, NOBOX, SRF, HOXB4, ZNF782, ZNF66, FOXP3, XBP1, TADA2B, ZNF844, ZKSCAN2, ZNF441, TFDP3, DLX3, ZNF417, PLAGL1, ZNF337, ZNF738, PBRM1, TULP3, SMARCE1, TBXT, HMGA2, ZNF169, GLI3, RFX8, ATF6, HAND1, ZFP2, ZSCAN5C, CREBL2, STAT6, HOXC5, HOXA4, ZNF669, TSC22D2, ZNF765, TBX15, ZNF493, TEAD2, NR2F2, SIM1, ZNF710, OSR2, ZNF143, ZNF496, GTF3A, ZNF100, LEF1, ZFHX3, TFAM, ZNF235, ZNF541, ZNF385A, ZNF350, MXI1, ZNF799, UNCX, RXRB, SMAD3, HOXA11, ZNF616, TFAP2A, ZBTB42, HLF, REST, ARID4B, ESR2, SHOX, FOXL1, ZNF768, HEY2, THRA, ZNF213, PRDM5, LITAF, TFAP2C, JUNB, ZBTB7B, PAX7, ZNF430, ZNF676, ZNF680, MAFA, ZNF708, RORA, YEATS4, ASCL4, IRF7, CPHXL2, TSC22D3, ZNF439, GATA6, E2F5, ZNF573, ZBTB41, ZNF625, NR6A1, ETS1, MAFG, ZNF230, ZNF383, FOXD4, OVOL1, TULP1, MTA2, ZNF398, CEBPE, ZNF503, SIM2, ALX1, ZNF382, ZNF688, ZNF761, ZNF426, ZNF620, HOXD10, HOXA3, TFAP4, HELT, FOXL2, ZNF471, KLF4, HOXD4, ZNF362, ZNF837, TBX22, CREBRF, TFAP2E, CREB3, FOXA2, STAT1, ETV7, IRF4, POU5F2, ZNF225, TFDP1, ZNF562, HESX1, TFEC, TFAP2B, ZNF415, ST18, CUX1, THAP4, SETDB1, FOXD1, ZKSCAN4, ZBTB35, SIX5, ZNF564, TEAD1, MEF2D, HOXD12, ZNF16, EGR2, ZNF582, BLZF1, ZNF790, TP53, NHLH2, ZNF136, ZNF559, HES6, BMAL2, IKZF5, THAP9, RORC, LEUTX, GLI2, ZNF534, ZNF420, NEUROD1, ZFPM1, TSC22D4, SOX6, ZSCAN5A, ZNF277, RARB, ZNF239, ZBTB1, ELF1, ZNF197, PRDM10, ZNF687, TULP4, NCOA1, KLF11, JAZF1, HMGB1, ZNF300, ZNF491, ZNF622, ZNF236, ZNF79, CDX2, TFB1M, TCF4, ARNT, ZSCAN16, INSM1, ZNF19, ZNF517, ZNF276, FOXS1, ZNF358, ZNF516, DLX6, ZNF783, LHX8, ZFHX2, FOXO4, ZNF141, SOX2, ZNF684, ZNF384, ZNF675, PRDM12, ZNF85, CDX1, MSGN1, ZSCAN29, ZNF148, ZIC1, ZBTB37, ZNF396, HOXB9, VDR, LOC728743, POU4F1, HNF1B, ZNF18, ZFP1, SMAD2, ZFP92, ZNF747, TBX4, PITX3, ZNF627, PRDM1, ZNF723, EN1, ZNF345, MEF2B, ZNF284, ZNF341, PRDM13, ZKSCAN7, ZNF628, ZNF324, ZSCAN4, GPBP1, NFYB, EVX1, NR2E3, ZNF611, ZNF845, E2F3, KLF12, PROX2, LIN28A, ZXDC, SNAI1, GFI1, NKX1-2, ZSCAN22, HOXC11, SPZ1, NKRF, HMG20B, CEBPZ, MEIS1, ZNF462, ZNF333, PTF1A, ZNF706, FOXE1, FOXK1, NFILZ, ZNF404, ARNT2, ZNF410, SALL2, ASCL2, ZNF711, HNF4G, TOX3, TGIF2LX, GCFC2, TCF7L2, TEAD4, ELF4, RCOR1, ZNF74, USF3, PLSCR1, SP5, ZSCAN26, ZNF114, MYB, TCF7, MLXIP, CEBPB, BORCS8-MEF2B, ZNF37A, FERD3L, ZNF254, PBX1, FOXR1, NR1H2, PKNOX1, FAM170A, ZFP41, JDP2, ZNF343, ZBTB48, FOXC2, BATF3, ZBTB24, ZNF875, ZNF486, IRX5, THAP8, ZNF211, FOXG1, PKNOX2, PROX1, GATAD2A, IKZF3, ZNF649, ZNF83, RUNX2, RUNX3, ZBTB12, LBX2, MAFF, CIC, NFE2L3, RBPJ, LCOR, ZNF250, ZMIZ2, NKX6-1, FIZ1, HSF1, ZHX3, ARGFX, ZNF233, PIAS4, ZNF483, ELK3, ZNF217, ZNF713, ZNF808, SSRP1, PREB, ZNF732, ZNF629, NR5A2, UBTFL1, NEUROD4, ZNF467, VENTX, LHX2, TBX6, RBCK1, ZSCAN21, DMRT2, ZBED1, ZNF660, ID1, ZNF93, ZNF205, ARID1A, EBF3, HIF3A, PAX8, PAX2, TCF19, TFAP2D, ZFY, THAP5, THAP11, CLOCK, ZNF592, ERFL, RLF, ZNF285, SOX30, FOXQ1, PIAS3, ZNF44, FOXI2, RAX2, FOXJ2, ZXDA, NFYA, ZNF280D, ZNF26, OSR1, FEZF2, ZNF763, VAX1, ZNF792, ZNF529, MEOX1, CTCFL, FOXA1, ZNF224, SP2, DLX2, PBX2, ZNF615, POU4F3, GMEB2, ZNF2, NFAT5, CDIP1, ZNF696, SOX18, ZNF652, ZNF785, SIX1, EBF4, ZBTB21, ZNF222, MBD1, ARID3C, IRX2, NFIC, ZHX2, ZNF319, ZSCAN30, THAP3, PRRX1, ZNF180, ARID5A, HOXD8, HOXC10, DBP, ZNF469, E2F1, ZNF850, FIGLA, PMS1, BMAL1, ZNF214, MAZ, ZBTB6, ZNF878, AFF3, VSX1, GTF2I, ZNF7, HOXA7, NEUROG2, FOXK2, ZFP91, FOSB, GZF1, TCF23, ZNF90, NPAS2, KMT2C, DLX1, HDX, ZNF787, ZNF776, BNC2, ZNF526, ZNF679, ZNF25, SP3, ZNF273, HIC2, ZNF200, ZNF92, FOXB1, CIZ1, DUXA, ZNF184, ZNF57, E2F7, IRX1, PAXBP1, EGR1, ZNF501, ZNF419, ZNF155, HOXA13, EMX1, MAF1, ZNF521, RREB1, OLIG2, BARHL1, RBPJL, ZNF692, SOX1, ZNF500, NRF1, DDIT3, ZNF33B, ADNP2, MYCN, BHLHE22, ZKSCAN8, ZNF432, NANOGP8, RAG1, PIAS2, MSX2, NKX2-1, ZNF771, ZNF324B, MYF6, KLF2, TBX2, ZNF223, ZNF436, ZBTB10, CAPN15, SOX8, NFE2L2, ZNF569, HINFP, KLF7, ZNF507, ZNF664, NFATC3, PRDM9, DBX1, HOXA5, ZNF408, RCOR2, ZNF292, ETV3, TSHZ3, GABPB1, NANOGNB, ZNF304, ZBTB32, RFX1, E2F2, DUX4, DMRT1, ID2, DNAJC2, ZNF789, SATB1, ZNF260, FOXM1, ZNF662, PIAS1, NKX2-3, GLMP, STAT5B, ZSCAN10, GTF2IRD2B, ZBED6, ZNF689, KLF17, RARG, ZNF322, ZNF721, POU2F2, GATA4, ZNF134, ZNF12, ZBTB4, FEZF1, ZNF548, ZNF354C, ZNF407, HSFX1, HAND2, ATF5, LRRFIP2, FOXC1, EVX2, PAX6, LHX5, NR0B1, ZNF416, ZNF519, GSC, RAX, ZSCAN25, YBX1, BATF2, ZNF619, ZNF511, MNT, HOMEZ, LHX4, POU3F4, ARID4A, HES1, ZNF296, KHSRP, ZNF480, KLF10, GLI1, OTX1, PLAG1, NFATC4, ZNF514, ZNF572, ZNF583, MXD1, IKZF4, PBX4, TSC22D1, NFIA, HMGB3, RORB, TFCP2L1, NFATC1, MYRF, PITX2, RFX4, ZNF133, PRDM4, ZNF705G, TGIF1, ZNF30, SP1, ZNF395, ZNF24, ZNF749, ZNF487, NPAS3, DRGX, ZNF22, ZNF347, ZNF587, ZNF468, ZNF777, MEIS3, PDX1, ZNF160, ZNF746, SIX6, HMGA1, SLC2A4RG, GATAD2B, ZNF722, CDX4, TOX, FOXA3, JARID2, GMEB1, ZNF655, ZNF510, ZNF385B, RFX5, NR4A1, ZBED3, ZNF737, HLX, ZBTB18, RFXANK, NHLH1, ZNF596, SFPQ, CBFB, ZNF280B, ZNF608, USF2, ZNF232, CARF, ZNF165, ZFX, TCF24, PRDM14, ZSCAN18, GATA5, MYC, ZNF823, ZNF32, ZBTB7C, GSC2, ZNF736, ZNF774, ZNF586, KLF5, UBP1, HMGB4, ZNF266, ZNF497, GTF2IRD2, ZNF14, LMX1A, ZNF606, MIER1, LIN28B, ZNF101, HOXB2, NR4A3, SMARCC1, ZNF329, ZNF485, ZNF683, RXRG, ZNF580, PEG3, ZFPM2, PLEK, ZNF132, ZNF443, TOX2, SOX9, SMAD7, L3MBTL1, TBX20, RFX3, PHTF1, PHOX2A, USF1, ZNF888, ZNF234, IRX3, MEIOSIN, ZNF547, STAT4, SMAD6, MIER3, NEUROD6, ZBTB25, ZNF714, ATF7, THAP2, BCL6B, CCDC169-SOHLH2, POU2F1, HOXD13, THAP10, TULP2, HNF1A, NKX6-3, HOXB7, MESP2, KLF15, ZNF594, MBD4, ZBTB2, ZBTB7A, MZF1, RHOXF2B, ZNF665, NR3C2, SOX21, ZNF248, ZNF879, REL, VEZF1, DNAJC1, TFE3, PARP12, ZNF142, ZFP82, FOXR2, ZNF578, ZNF10, LOC122539214, SIX4, MYBL2, PRDM6, HES3, ZGLP1, ZNF551, SMAD4, ZZZ3, SOX14, ANHX, NR1H3, ZNF256, GRHL3, ZSCAN2, ZBTB3, DACH2, DEAF1, ZNF561, ATF2, HSFX2, ZNF251, YBX3, FOXP2, KRABD5, TET2, ZNF80, ZBTB43, HMGXB3, MYCL, NKX3-1, IRX4, SCRT2, ZNF219, NKX2-5, ZNF597, STAT3, ZNF853, DMTF1, ZNF70, KIAA1549, FOXL3, TAL1, PRDM15, CSRNP2, ZNF674, PITX1, ZNF287, ZNF585B, TADA2A, ZNF431, BCL11A, TMF1, ZNF672, RELB, HES7, FOXI1, MTA3, MLLT10, SATB2, ZNF195, SPDEF, MECP2, ATF7-NPFF, RBAK, CEBPD, ZNF793, ZNF735, CAMTA2, HMX3, IRF6, GFI1B, ESRRB, FOXO3B, ZNF41, ZNF221, ATMIN, ZNF506, HEY1, SALL4, ZNF460, MAF, ZNF320, ZNF286A, ZNF527, ZNF334, ZIM3, ZFHX4, HOXA6, HMGB2, ZNF699, CUX2, MYT1, TFEB, MIDEAS, RARA, MAX, THAP6, DMRTC1B, E2F6, GBX2, ZNF484, NR1D2, NCOR2, MXD3, SMAD5, NFE2L1, ZBTB47, CASZ1, ZNF23, CAMTA1, ZNF75D, L3MBTL3, ZNF576, FOSL1, ZNF726, NR3C1, LYL1, ZNF175, SOX17, DLX4, SON, ZSCAN20, ELF2, ZNF623, ZNF138, GABPB2, PHB1, ZNF502, TBX1, SP6, RUNX1, SREBF2, NKX2-6, ZNF552, NR1I2, DMRTC2, OLIG1, SPI1, NKX6-2, SP7, CARHSP1, AIRE, FOXE3, MYOG, EGR4, ZNF544, ZNF626, ZNF283, ZNF76, ZNF704, NFYC, ZNF558, PRDM8, ZNF207, NOTO, HOXA10, ZNF568, LTF, MTF1, SEBOX, ZIC2, ZNF154, ZNF556, NRL, NFKB1, BHLHE40, ZEB1, HSFX4, BHLHE23, FOXF1, PRDM16, AEBP2, CREB3L3, KLF8, MSX1, ZNF177, TUB, ARID3B, ESRRG, FOXD4L5, HOXC4, ZBED2, ZNF536, ZNF268, CEBPA, ZIC3, ZNF584, PAX4, ZNF394, ZBTB33, RFX6, TRERF1, ZNF740, ZFP42, PPARG, ZNF17, NKX1-1, ZNF780B, ZNFX1, ZBTB26, FOS, SMAD9, AHCTF1, GATA1, GRHL2, BAZ2A, BSX, ZNF182, CREB3L2, BARX2, FOXN1, ZFP69B, SOX4, ZNF48, CREB3L4, ZNF98, ZSCAN9, ETV5, HOPX, HOXD9, AKNA, ZNF667, SETBP1, FOXO6, BCL6, VSX2, ZNF550, TGIF2, RELA, HOXB5, HOXA2, FOXO3, ZNF229, NR2F6, ATOH8, ZNF174, ZFP57, NEUROG3, LRRFIP1, FOXN4, ELF3, ELK4, EBF2, ZNF610, WIZ, ID3, ZFAT, HOXB6, ZNF449, HOXB3, NR1I3, ONECUT1, ZNF607, HIVEP2, ZBTB17, MYT1L, ZNF570, TERF1, NR4A2, ZNF791, SP9, ZFP36L1, ZSCAN23, ZNF43, ZBTB8A, ZNF554, ZNF146, ZNF302, AHR, MAFK, PPARD, ZNF658, ZNF157, UBTF, TOX4, MTA1, FOSL2, TCFL5, HIC1, ZNF226

Column: mmc2.xlsx-Sheet8-Unnamed_1
Genes (1023): BTRC, PIN1, KDM1B, INO80D, MED20, LIMD1, BRD3, SRC, CHEK1, CCNA2, ACTB, TCEAL1, CNOT11, EDF1, RUVBL2, TIMELESS, SSX4B, PRMT2, TOB2, THRSP, MED12L, TAF6, PIR, MLLT3, NOTCH1, CREBBP, FBXW7, SAP130, LOXL3, TAF5, CCDC62, CTBP2, ACTR5, ALYREF, XRCC6, KDM3B, RBL2, MDM2, SSX1, RBBP8, MMS19, TAF11, SERTAD2, NFKBIA, DPF3, RBBP4, SETD7, EP300, GTF2E1, TADA1, RYBP, NCOA6, ZMYND11, PPARGC1A, RAN, CNOT3, EMSY, ACTL6A, RBM39, CHD8, TGFB1, SMURF1, MED30, EGFR, MAML1, KAT8, BRDT, BTAF1, BRD8, MED12, RSF1, CRYM, PIDD1, ARGLU1, POLR3C, MORF4L1, HIPK2, SMYD1, SIRT2, NFKBID, ELL3, CCNT1, SLC25A2, RB1, ELP2, DDX17, XIAP, EYA1, RBMX, ANP32A, CDK13, CDK5RAP3, MAGEA2, NOL11, WBP2NL, SUDS3, TLE3, MED28, TRIM8, ATF7IP2, PCGF3, GTF2H3, MED8, ABRA, MCRS1, SAP18, PCBD2, C1D, MED22, LRRK2, CHAF1B, RUVBL1, DTX1, PHF12, SPAG8, TXLNG, CAMK4, NKAP, CENPB, DVL3, ASCC1, AXIN1, DNMT3B, PIH1D1, SMARCA2, PHF5A, SUPT16H, ATN1, RNF4, PPRC1, PAWR, REXO4, PRNP, RAD21, CCAR1, PSPC1, TXN, SLC26A3, TRIP6, PYCARD, TRIM6, PARK7, SMARCB1, PDLIM1, NACA2, DPPA4, ACTR6, TAF4, NUDT5, WDR5, STRN3, SMARCD2, TRIM29, PEX2, TRIM32, NPAT, TNIP2, ARHGEF5, CRTC2, ZCCHC18, RBM15, CHTOP, SETD6, LPIN1, BTG1, CTNND1, NCOA3, HCK, LIN54, EAPP, KAT2B, RWDD3, RBFOX2, KAT6B, CHRAC1, MED4, EHMT1, SAMD4B, RPAP2, CDY2A, GRHPR, CHCHD2, PAGR1, POLR3F, NSD3, MEN1, ZMYM2, TAF15, CBX3, CBX8, DGKQ, INO80, HCFC1, YWHAB, TGFB1I1, VGLL1, ASH2L, EED, SGF29, PHF1, ACTN1, MED27, TRAK1, PNRC1, CBX6, SAFB2, MED26, GTF2F1, MTPN, TAF13, PLK3, ARRB1, ASCC2, MLLT1, NELFB, GTF2H4, EID3, N4BP2L2, TAF9B, TCEAL3, TCP10L, PARP15, MAGEA2B, COPS2, NPM3, OGT, PHF21B, NOTCH4, PAXIP1, CITED2, RNF2, TAB3, SPEN, L3MBTL2, CREG1, CHD6, VGLL4, COPS5, VGLL2, BRD2, HDAC4, SKAP1, RAP2C, SUFU, YEATS2, RNF111, NONO, THOC5, BCL9L, CHD7, VEGFA, CDK8, CBX7, BLM, TRAPPC2, SNAPC5, MBD3L1, CGGBP1, LIN9, PRMT6, CASK, PCBD1, PTTG1, EAF2, EZH1, CBFA2T2, WNT3A, C6orf89, DVL2, DCC, TRIM27, CECR2, DHX33, NCOA7, BEND3, DCAF1, NCOA2, KCNIP3, TFB2M, KDM5D, TENM2, NOD2, EWSR1, PCGF5, PML, TBL1Y, GMNN, SMYD2, LDB2, ADRB2, PTEN, WWP1, CDK5, KCTD1, FHL2, ACTN4, HDAC11, IKBKG, AIM2, SMURF2, LMO1, TAF7, LMCD1, CNOT8, JMJD6, CRTC1, CALCOCO1, MED1, COPRS, INO80C, TIRAP, SETD2, DNAJB1, TPR, SETSIP, DPPA2, CHD4, TAF1L, AEBP1, CRY1, ANP32D, DR1, BTN3A3, TRIM22, MACROH2A2, CBFA2T3, NLRP3, SUPT5H, SRA1, ILF2, ELANE, FUS, SETD1B, DCAF6, KDM5B, PAF1, SUPT7L, ANKAR, TRIM28, S100A9, PIK3R1, PLK1, TASOR, MED13, BCL9, MED25, CTNNB1, LEO1, IKBKB, PER2, MED18, PICALM, BRWD1, VGLL3, SF1, TBPL2, MORF4L2, CLU, MRGBP, HIPK1, ATXN7L3, ACTL6B, SKI, TCEAL2, IRF2BPL, NPM1, MEAF6, FHIT, KDM7A, TAF12, RNF14, TRIP4, BANP, CDYL2, PLRG1, TRIP11, TAF3, SYK, SMARCD1, RALY, SUPT4H1, CBL, ZNF593, CDY1, ELL2, FRK, SIN3B, BCAS3, FGFR1, UXT, STK3, PYGO2, COMMD1, CDY2B, CXXC5, DPF1, DDX20, DUSP26, SLTM, XRN2, TOPORS, GTF2B, ANP32E, ESF1, TTF2, MAK, TOB1, MRTFB, PBXIP1, SRSF2, EYA4, MALT1, LGALS9, ERCC3, MIER2, DMAP1, RNF141, HDAC10, TRIM25, NFKBIB, RNF168, SMARCA5, CCNE1, ARL2BP, TGS1, TNIP1, RFXAP, RRN3, URI1, SKOR2, RNF25, HABP4, JADE1, BIRC2, CHEK2, TBL1XR1, CENPF, HIF1AN, GRIP1, NIPBL, FGF1, KDM4A, NRIP2, ELP1, YAP1, RAF1, CDC73, H2AZ1, RNF10, HDAC9, SS18, POLR2A, PRMT7, HELLS, SSX5, TDP2, CITED4, THRAP3, EID2, RASD1, CCDC85B, GTF2A1L, TAF8, NIF3L1, ICE1, LMO2, RPRD1A, DOT1L, ELL, TAF4B, SRFBP1, NOC2L, CCDC59, HDAC8, BRMS1, MYCBP, NIBAN2, KDM5A, SSX2, HLTF, SERTAD3, DDX39B, MYO6, TRIM37, NLK, BRD4, EZR, RBX1, FLII, RNF20, GSK3B, SDR16C5, RING1, HSPA1B, PARP14, SSBP3, SND1, CHMP1A, UTY, FBP1, LRIF1, CSRP3, ERBIN, RBBP7, KMT2A, SFMBT1, TSPYL2, CTH, SCAND1, LDB1, KDM4B, ANKRD1, PINK1, KANK1, ERN1, MLLT6, RBM14, ZNF638, CDYL, SFMBT2, SMYD3, HMOX1, CSNK2A2, NDUFA13, SIVA1, CIDEA, MBD3L2, TRIM11, INO80E, HEXIM2, YAF2, SSX7, KMT2D, CDK9, WTIP, SUV39H2, PRDX5, SUV39H1, SENP1, CCNH, AJUBA, SFRP4, CDKN1C, PDCD4, ABL1, HTATIP2, CRK, PCGF6, RLIM, RAI1, SAP30L, PRMT1, CHUK, PIM1, TAF1, ZMYM5, TAF6L, TAF1A, NSD1, FHL5, NUCLEOLIN, SLC19A1, EID1, LPIN3, TP53BP1, MED7, KDM4D, RPTOR, HAT1, BRCA2, WDTC1, POU2AF1, MBTD1, ERBB4, HINT1, PRDM7, MNAT1, CCNT2, BTF3, CASP8AP2, PIK3R2, BRD7, CTDSP1, TLE1, WWOX, TCF20, RUNX1T1, CHD1L, TAF7L, KDM4C, UFL1, CDY1B, SNW1, MED29, CITED1, BPTF, MTDH, CHD9, SSX4, TCERG1, BCOR, TDG, TDRD3, ASH1L, HCLS1, SIRT5, SIRT6, TESC, TAB1, JAK2, FGFR2, ANXA4, ILK, CHCHD3, ENO1, TRIM16, ITCH, KMT5B, HDAC7, KMT5A, YY1AP1, BCL10, CNOT7, HNRNPU, RBPMS, PA2G4, STRAP, HNRNPK, BASP1, BTK, TADA3, WNT4, NCOA4, CENPU, LOXL2, HNRNPC, SIRT7, PPID, EAF1, SLC30A9, AIP, SSU72, RIPK3, SETD1A, INO80B, TOP1MT, EYA3, NFKBIZ, NACA, TLE5, ECD, TAF5L, DEK, SRCAP, MED14, SQSTM1, RTF1, SNX6, ARHGAP35, NRG1, WDR77, MAML2, ORC2, MED21, KAT2A, CBX5, KDM6A, HIRA, MUC1, KDM3A, JMJD1C, ELOB, SKIL, KAT5, ASCC3, EGLN2, TAF10, PMF1, TSG101, RHOA, HYAL2, CDK2, GTF2H5, PPIE, SMARCAD1, DDX1, SIAH2, MSL3, SCAI, BAHCC1, MED24, C1QBP, LPIN2, ASF1A, MED15, BRCA1, JUP, KDM6B, HR, ABT1, ANKRA2, RITA1, TLE2, CEP290, PAK6, HSBP1L1, TENM1, TBP, SFSWAP, SAP30, TBPL1, ATRX, SAP30BP, EHMT2, FGF2, PHF10, PRMT5, PEX14, DAXX, VHL, ACTR8, DDX54, CDK12, RALGAPA1, TERF2IP, WBP2, MED6, TCEA1, CCND1, SAV1, UTP4, EPC2, KDM2B, PMF1-BGLAP, EYA2, HSBP1, CTR9, NFATC2IP, SUMO1, BAZ1B, SIN3A, CNOT1, RIPPLY1, EP400, TRIM5, TRRAP, CDK5R1, NEDD8, TXNIP, CHD1, TAF1C, HDGF, SSX3, SACK1G, CDKN1B, DNAJA3, RBBP5, NPM2, MYCBP2, CNOT6, EFCAB6, ASXL1, DHX9, CTNND2, PHF20, ING1, TNNI2, TCEAL5, ELOC, PHIP, NELFE, SKOR1, SSBP2, CNOT6L, CALR, UTF1, BIRC5, HIPK3, TRIP13, RNF6, CCNK, CTDP1, MPHOSPH8, ATF7IP, PUF60, RPRD1B, SKIC8, AGO2, TONSL, MAGED1, MED16, HEATR1, MED23, ELP3, DAPK3, GTF2A2, HDAC6, WWTR1, ELOF1, TRIB3, HDAC1, TRAF6, NUP62, TARBP1, DYRK1B, PARP9, DHX36, EGLN1, HSPA1A, NAA15, TRADD, NRBF2, PARP10, RECQL5, ERBB2, ANP32B, FLNA, HNRNPD, DSCAM, DPF2, CIITA, GNL3, HDAC3, NELFCD, MED11, TNKS, SIRT1, BUD31, NLRP12, HTATSF1, MCIDAS, MYOCD, PHF21A, SMARCA4, LPXN, MDM4, CBX4, CTBP1, PSEN1, PHF2, TAF9, TAF1D, DPY30, TRAK2, CAVIN1, ZNF703, FBXW11, DNMT1, WWC1, MRTFA, HELZ2, LANCL2, SNAPC2, ELP4, S100A8, CNOT9, ANKRD2, CBX2, LBH, KDM1A, EDRF1, GTF2A1, CSNK2A1, SUPT6H, ACTN2, TCERG1L, H1-4, H1-3, TOP1, SS18L2, CARM1, GPS2, NAB1, ASF1B, ING4, STK36, KMT2B, FHOD1, ARHGAP5, RGCC, CAMK2D, NUP98, DACT1, TRIB1, PHF8, APEX1, MAGEA1, ZMYND8, SUPT20H, EPC1, DRAP1, NOTCH3, DDX5, ARRB2, DAB2, PPARGC1B, WAC, TLE4, SETD3, AUTS2, BEX1, SCMH1, NRIP1, LZTS1, SGK1, NMI, ING3, MAML3, AGO1, AURKAIP1, BAZ1A, BEND6, BRF2, SUPT3H, MTF2, NCK1, KDM5C, SIRT3, PSIP1, PQBP1, SFR1, NELFA, PID1, ENY2, ING5, KDM8, KMT5C, CHD3, RBM15B, ZCCHC12, TCEA2, HCFC2, CDK1, TCEAL4, CCAR2, PNRC2, BMI1, PPHLN1, HDAC2, KAT6A, KMT2E, CD3D, GTF2H2C, DEPDC1, CXXC1, HSPA8, SS18L1, ALPK3, TBL1X, BRMS1L, JMY, CDK7, CAMK2A, LRPPRC, AURKB, PCGF1, MYBBP1A, EZH2, MNDA, HEXIM1, WWP2, BRF1, MED9, PHF19, ENG, MDFI, APBB1, SMARCD3, PCGF2, GTF2H2, NAB2, H1-5, MAD2L2, GTF2H1, H1-2, CNOT10, ICE2, LGALS12, ZNF451, ERCC2, PADI4, PELP1, PRPF6, CTNNBIP1, SAFB, PELI1, BDP1, NOTCH2, PADI2, INSR, CNOT2, SUZ12, BCL3, TAF1B, CCNC, PRMT8, TAF2, MED31, RNF8, HDAC5, MED19, ITGB3BP, TRIM24, CCNA1, ATAD2, MED10, BRD1, MED17, BRIP1, TRIM33, MTOR, TNP1, SNIP1, PRAME, KDM2A, DNTTIP2, PABPC1L, AATF, MED13L, FHL3, KDM4E, RBL1, PFDN5
